Paper: PMC5678576
Source: Rummagene, which extracts columns of genes from supplementary tables. Genes are given as human symbols even where the study used another organism, and not in the table's order.

Column: 12885_2017_3701_MOESM1_ESM.docx-0-Target_gene
Caption: Total RNA was extracted with RNAiso Plus (Takara, Cat: 9**1**)  The specific primers for target genes. (DOCX 19 kb)
Genes (13): E2F4, E2F8, SNAI2, CDH2, E2F6, SNAI1, E2F3, E2F7, ZEB2, VIM, CDH1, CTNNB1, E2F5
